Paper: PMC10351707
Source: Rummagene, which extracts columns of genes from supplementary tables. Genes are given as human symbols even where the study used another organism, and not in the table's order.

Column: pgen.1010786.s019.xlsx-Sheet1-Unnamed_33
Caption: the lead SNPs (10/16) showed evidence of regulatory activity in the 3DSNP database [33] (**S9 Table**)  The evidence of the 16 ear-associated lead SNPs or nearby genes in four databases including 3DSNP, VISTA, Harmonizome, and MGI.(XLSX)  Click here for additional data file
Genes (10): ANKH ASTN2 BUB1 HAS2 HEMK2 INTU LRBA SP5 TBX15 UQCC1

Column: pgen.1010786.s019.xlsx-Sheet1-Unnamed_34
Genes (6): DLX6 FOXL2 HIVEP2 PRDM1 SP5 TBX15

Column: pgen.1010786.s019.xlsx-Sheet1-Unnamed_38
Genes (12): ANKH ASTN2 BUB1 EDAR HAS2 HEMK2 HIVEP2 INTU PRDM1 SP5 TBX15 UQCC1

Column: pgen.1010786.s016.xlsx-Sheet1-Unnamed_1
Caption: quantitative ear morphology. Two of these face loci, which harbor TBX15 and INTU, respectively, (**S6 Table**)  Replication of previously face-associated SNPs in MinGWAS and C-GWAS.(XLSX)  Click here for additional data file
Genes (228): A2ML1 ADAM15 ADAMTSL3 ADGRL2 ALX1 ALX3 ALX4 ARHGEF11 ARHGEF19 ARID5B ARL13B ASPM BARX1 BCL11A BCL11B BMP2 BMP4 BMP5 BMP7 BNC2 C13orf42 CACNA2D3 CALCRL CALD1 CAPZB CASZ1 CD96 CEP112 CMSS1 COL11A2 COL17A1 COL23A1 COL28A1 COL8A1 CRB1 CSMD1 CYP24A1 DAAM2 DACT1 DCAF4L2 DCHS2 DHX35 DKK1 DLC1 DLX6 DMRT2 DNMT3B DPH1 DPYSL2 DYSF EDA EDAR EFEMP1 EFNB2 ELP1 EMX2 EN1 EPHB3 EYA4 FABP6 FAM133A FARSB FAT4 FBLN1 FBLN7 FBN1 FEZF1 FGF10 FGF18 FGF8 FGFR2 FGFRL1 FOXA2 FOXC2 FOXP1 FREM1 GATA2 GDF10 GLI3 GLIS1 GLIS3 GREM1 HAND2 HAS2 HDAC8 HDAC9 HGF HMGA2 HOXA1 HOXA2 HOXD1 HPGD IGFBP3 IGSF11 INSIG2 INTU IRS2 ITGA11 KAT6B KCNJ2 KCNQ1 KCTD15 KIF6 LEF1 LMX1B LNPK LRIG3 LRMDA LRRTM4 LSP1 LYPLAL1 MAFB MARK1 MATN1 MBTPS1 MCC MEIS1 MEIS2 MKKS MSRA MSX1 MTFR2 MTX2 MYLK4 MYOZ2 NAV3 NCAPH NLGN4X NOG NRSN1 NT5C1B OSR1 PABPC1 PALLD PAX1 PAX3 PAX7 PAX9 PCCA PCDH15 PCDH7 PDE8A PITX2 PKDCC PKHD1 PKIA PLPP3 PLS3 PNO1 POP1 PPP1R3B PRDM1 PRDM16 PRDM5 PRKN PRRX1 PTCH1 PTHLH PXDNL RAD51B RCAN2 RGPD3 RNF144B ROR2 RPE65 RPGRIP1L RSPO3 RSRC1 RUNX2 SALL1 SATB2 SCHIP1 SEMA3A SETBP1 SFRP1 SFRP2 SHBG SHOX2 SIX1 SIX2 SIX3 SLC28A3 SLC44A5 SLC6A15 SLCO2A1 SMG6 SMIM23 SNAI2 SNTB1 SOX6 SOX9 SPRED2 SPRY2 STX18 SUPT3H SUPV3L1 TASP1 TBX15 TBX18 TBX3 TBX4 TCF4 TCTN3 TFAP2B THADA THRB THSD4 TMEM163 TNFSF12 TNFSF12-TNFSF13 TP63 TRHR TRPS1 TSHZ1 TWIST1 UBASH3B USP17L8 USP40 VGLL3 VPS13B WARS2 WDR27 WIF1 WNT16 XRCC4 ZEB2 ZIC3 ZNF536
